Paper: PMC9900818 (part 2 of 2)
Source: Rummagene, which extracts columns of genes from supplementary tables. Genes are given as human symbols even where the study used another organism, and not in the table's order.

Column: media-2.xlsx-S15-t1
Caption: women in the Mothers and Infants LinKed for Healthy Growth (MILK) study20–22 (Fig. S1-3, **Table S1**)
Genes (18): STAT4, SOCS3, JAK2, SOCS2, CISH, PRLR, SOCS5, STAT2, SOCS6, JAK3, SOCS1, JAK1, STAT3, STAT5A, SOCS4, SOCS7, STAT1, STAT5B

Column: media-2.xlsx-S15-t2
Caption: women in the Mothers and Infants LinKed for Healthy Growth (MILK) study20–22 (Fig. S1-3, **Table S1**)
Genes (19): STAT2, SOCS6, SOCS1, STAT3, PRLR, STAT4, SOCS5, CISH, STAT5B, STAT5A, SOCS4, STAT1, JAK3, SOCS3, STAT6, JAK2, SOCS2, SOCS7, JAK1

Column: media-2.xlsx-S16-gene
Caption: women in the Mothers and Infants LinKed for Healthy Growth (MILK) study20–22 (Fig. S1-3, **Table S1**)
Genes (239): FAM3C, SASS6, DSE, RGS10, LCT, RNPEP, WSCD1, PHLPP1, MSMO1, EHF, SPTLC3, SEPHS1, FDCSP, ERICH1, NFXL1, NKX3-2, SRA1, SNX7, BCR, PLEKHA2, SDC2, GAS7, GPC1, RPL14, SH3BP2, SYNJ2, ESRRB, EZR, CWF19L2, LONRF2, STK10, RAP1B, ANK3, SH3TC1, MNS1, ZNF91, PPL, STAC, TAF4B, RIMKLA, RPL11, RBM44, MAP6, SORL1, H4C2, FAM107B, SACK1B, LALBA, KDM1A, DOCK1, ANKRD50, PHTF2, IRAK4, MAST2, SERPINE2, ANAPC11, ABCA13, ZFAT, NAPEPLD, MDN1, RNF7, TNFRSF19, ITPR2, CCDC148, SNAPC5, STOX2, GRIA1, RBMS1, ZDHHC13, TKT, SNX19, PATJ, CSN3, KCTD12, RCSD1, GPR183, PEX6, KCTD20, ALDH9A1, SP6, DIPK1B, CLDN1, EGLN3, BAG3, SOX5, ATP2C2, SCD5, GLDC, CCSER1, FBXO10, CLIC4, ROR1, PANX1, PTPRZ1, NAB1, SYNE3, CSTF2T, MFHAS1, CTNND2, RPL27, COMT, NPDC1, ARC, CALM2, TNIP2, CPLX1, COG4, DLG5, PRDX3, TOX3, GPX3, DCAF11, AUTS2, VWA5A, CCDC69, CHST10, TSPAN10, TDRP, GALNT4, LRP2, ABCB10, DBNDD2, SEC14L1, ADGRF1, GALNT7, SFMBT1, AAMDC, FMNL2, VAMP8, SGSM2, LMX1B, NNT, IL1B, DAB2IP, TAX1BP1, ATP2B2, RNF10, GYS1, CLDN16, RNF144B, SORBS1, MCAM, NOB1, FAM149A, TNIP1, COXFA4, TSPYL1, CLPSL2, FREM3, RNF187, IL1R1, IDH1, HIBADH, STAC2, RABL3, LPL, CCNDBP1, SHISAL2B, ZNF611, PXDN, STC1, TXNDC16, BTG3, ARHGEF26, NPLOC4, AKR1C2, ITGB4, NRP1, MATN2, MGME1, AKAP19, PIDD1, RHOC, MUC7, ANXA6, CAPRIN1, DOCK8, TNC, LMO3, SH2D4A, FHIT, ALDH1L1, HLF, CHST12, ACOX1, DBNDD1, MOXD1, LFNG, PIP, LDHA, AKAP13, ZIK1, SRSF4, GLI3, CORIN, APPL2, PDGFB, TGFBR3, NLRP1, RAPGEF3, HACD1, NSUN2, GALNT3, PLCG2, EIF3B, FOXN2, GCNT3, GADD45A, DUSP4, CCDC40, VWDE, GOSR2, SUSD4, PPA2, ZNF436, CBFA2T3, RGPD4, SURF2, NANOS1, COG5, OSBPL3, ANXA11, ANO3, CDC42EP3, PLK3, ALDH4A1, AKR1C4, SPIRE2, MERTK, SWAP70, PDE4B, CACUL1, SLC9A4, TIMM17A, CD36, GAPT, CSN1S1, RHOQ, CD68

Column: media-2.xlsx-S16-gene_name
Caption: women in the Mothers and Infants LinKed for Healthy Growth (MILK) study20–22 (Fig. S1-3, **Table S1**)
Genes (240): GLDC, TOX3, MCAM, SRSF4, RBMS1, NPLOC4, RNF7, DBNDD1, SEPHS1, ABCB10, KDM1A, BTG3, ANO3, CAPRIN1, SRA1, NAPEPLD, TGFBR3, AKAP19, ALDH1L1, DUSP4, PTPRZ1, TNIP2, SCD5, FOXN2, DSE, VWDE, PDGFB, DCAF11, ANKRD50, NAB1, NPDC1, SYNE3, CSN1S1, PDE4B, PLCG2, LONRF2, CLPSL2, CWF19L2, MNS1, GOSR2, FMNL2, RNF10, ACOX1, DBNDD2, BAG3, MSMO1, SH3TC1, GALNT3, PXDN, ZNF436, ANXA11, COG5, SHISAL2B, TAX1BP1, EZR, TAF4B, GALNT7, STOX2, ANXA6, SURF2, VAMP8, EHF, FBXO10, DAB2IP, MUC7, SACK1B, PANX1, RNF187, GADD45A, MERTK, AKR1C2, DIPK1B, DLG5, CALM2, GLI3, RAPGEF3, NNT, SDC2, SGSM2, CLIC4, CCNDBP1, SPTLC3, SUSD4, KCTD20, ZFAT, SPIRE2, ARHGEF26, PHTF2, ZNF91, ALDH9A1, LRP2, AUTS2, CCDC148, CDC42EP3, SERPINE2, RPL27, VWA5A, SORBS1, FDCSP, RHOQ, SWAP70, LPL, ZIK1, DOCK8, IRAK4, WSCD1, LDHA, ZNF117, SASS6, NOB1, ARC, CCDC40, IL1R1, FAM107B, TIMM17A, ANK3, SOX5, CSN3, STK10, NKX3-2, GPR183, PATJ, NANOS1, SNAPC5, LMX1B, PHLPP1, EGLN3, BCR, TDRP, MGME1, CD36, ADGRF1, FAM149A, KCTD12, MAST2, SFMBT1, RPL14, TNC, COMT, TKT, GAPT, GAS7, CACUL1, SLC9A4, GPX3, CLDN16, ATP2C2, GYS1, SYNJ2, SH2D4A, CLDN1, ABCA13, LALBA, RABL3, STAC2, FREM3, MOXD1, ATP2B2, RGS10, TNFRSF19, STAC, ALDH4A1, RCSD1, GRIA1, PIP, CPLX1, LMO3, LFNG, LCT, CORIN, RPL11, IDH1, MATN2, IL1B, GPC1, CSTF2T, ZNF611, PPA2, ITGB4, CD68, HACD1, ZDHHC13, NRP1, TNIP1, MFHAS1, OSBPL3, COG4, SP6, STC1, SEC14L1, HLF, FAM3C, CTNND2, GALNT4, FHIT, TXNDC16, RNPEP, SORL1, SNX19, SNX7, NSUN2, SH3BP2, TSPAN10, PIDD1, AAMDC, EIF3B, ANAPC11, PRDX3, APPL2, AKR1C4, ITPR2, GCNT3, PLEKHA2, ERICH1, MAP6, RNF144B, RIMKLA, CHST10, ESRRB, CCDC69, CCSER1, RGPD4, H4C2, TSPYL1, COXFA4, PEX6, CHST12, NFXL1, CBFA2T3, NLRP1, PPL, RAP1B, AKAP13, PLK3, MDN1, HIBADH, RBM44, ROR1, DOCK1, RHOC
